Source: Rummagene, which extracts columns of genes from supplementary tables. Genes are given as human symbols even where the study used another organism, and not in the table's order.

Genes (26): ANXA2 FCAR SERPINE1 GABRA1 HLA-DQA1 ALOX5AP PLEK PLA2R1 PSMB9 PPBP MTHFD2 GNB5 BIRC5 CXCR4 TIMP1 F11R HLA-DRA IL2RG SPARC BCL2A1 C1R MT2A PECAM1 LCP2 NCF2 COL1A1
Column: pharmaceutics-14-01573.nxml--Gene
Caption: the diseases. The literature associated with each gene is included in Table 6 and **Table 7**  Transcriptomic analysis identifies potential target genes in GBM and I. stroke that have been verified by previous researchSPARCC1RPPBPPECAM1TIMP1COL1A1FCARMT2AMTHFD2LCP2ALOX5APF11RCXCR4ANXA2IL2RGPSMB9PLEKSERPINE1BIRC5HLA-DQA1BCL2A1NCF2GNB5GABRA1PLA2R1HLA-DRA

Paper: PMC9413912
